Paper: PMC9428335
Source: Rummagene, which extracts columns of genes from supplementary tables. Genes are given as human symbols even where the study used another organism, and not in the table's order.

Column: mmc9.xlsx-activated_B-gene
Genes (330): JAZF1 RBX1 PYCARD EPHA4 SKAP1 NCOR2 CD82 HMGN2 ANXA7 CR1 PBXIP1 PKIG SUB1 NEK6 NCF1 TXN AK8 S100A4 BTLA ANXA5 CD79B PLPP5 AFF3 RCSD1 LTB APLP2 ITGAM PPP1R18 LRRFIP1 MCTP2 SNX9 IGLL5 BCL11A EAF2 ADGRE5 KYNU SNX29 PAX5 UCP2 TYMP PHACTR1 PLEKHG7 CUTA PLEKHA1 PRCP TMEM156 CD72 ATP6V0E1 SPTAN1 RNASE6 ANXA6 VASP PLEKHG1 CD86 IL4R NSD3 ATF5 ITM2B GRAMD1C RILPL2 BIRC3 ZNF296 SUMO1 BLOC1S2 STAG3 TPD52 SESN1 PLEKHA2 C1QBP SH3BGRL3 PLD4 LGALS3 CLEC2B SLC25A3 VPS13C TMF1 EIF3A TUBA4A SMIM14 CCDC167 PAG1 SCIMP JUND CRACR2B C12orf75 GLRX EBI3 SEC62 EHD1 JPT1 PLEK CBLB PRDX1 SDR16C5 KLF2 HCST CALM2 STK17A NPC2 PPP2R5C CCR7 MICU2 S100A6 RAB30 POLD4 ARL6IP5 THEM4 TMEM273 VIM LYPLAL1 CD69 CLIC1 ATP10D DYNLL1 TBXAS1 ARPC2 FLNA FCRL2 IRF1 S100A10 UBE2J1 ALOX5AP PRKCE HIGD2A EMP3 COTL1 CCDC69 PIK3R5 PITPNC1 COX5A TUBB4B TENT5C CDCA7L RALGPS2 CCND3 IER2 HVCN1 CRIP2 ZNF318 COL19A1 ATP5MC3 R3HDM4 UTRN EZR ACTG1 TOR3A DAAM1 SH3BP5 BTG1 BBLN CALHM6 ZBTB32 ATP2B1 ATP5F1A ARL4A BAIAP3 MBNL1 ACP5 UBE2E2 B2M UQCRH LMNA TPI1 CD80 MYO1F NUDT4 TRADD AP1S2 FCRL3 KMO PLP2 REL CORO1B MYL12A CYB561A3 KLF3 TCEA1 SSPN CORO1A POLR2L CD53 CLMB JUN KLF10 HSPA8 UBE2I NIBAN1 CEMIP2 RHOH RAN CLEC2D CFLAR ZBTB38 EEIG1 STX7 PPIA ACTB CDC42EP3 TESC CAPG GAPDH DDAH2 VPREB3 DBNDD1 RP9 AHNAK VDAC1 ANXA4 CD22 SLC38A1 MYL12B CRIP1 COL4A4 CAPZB CPNE5 GSTP1 YWHAB CTSA MIF PSMA5 CALM1 CD19 ZFAND6 LITAF EMB ATP5F1B NICOL1 HIPK2 PPA1 FCER2 PKM AFF4 PPM1K ANXA2 SMAGP CD70 MARCKS H2AC6 CAPN2 TSPAN3 SLC75A1 AIM2 HLA-C FCRLA POU2AF1 RHOG LY86 TLE5 DUSP1 TSPAN13 PDLIM1 CAMK2D ZYX ZFP36L1 FAS ALOX5 C1orf162 SNED1 TKT PDCD6IP BLK GSTK1 UBE2N GSN TGFBR2 LAIR1 RPS4Y1 KHDRBS2 DPYD PCDH9 MYO1G MACROD2 CD99 ITGB7 PDE4D S100A11 OPTN ITGB1 LGMN TUBB TEX9 FCRL5 CXCR4 RB1 TNFRSF13B YBX3 TUBA1A PTP4A2 RAP1B TAGLN2 LSP1 TSC22D3 STK38 CD200 VOPP1 EEF1D RNH1 APP NIBAN3 EHD3 BLNK BCL7A ADAM19 KIAA0040 ZEB2 RASGRP1 ARPC1B FCRL1 PFN1 PTPN6 SELENOW RAB31 HOPX PSMB9 SARAF SLC9A7 MTDH FOXP1 SP140L CD27 HLA-A SND1 COCH LGALS1 CD37 ZCCHC7 FOS CLEC17A STK17B BACH2

Column: mmc9.xlsx-marginal_zone_B-gene
Genes (137): TSPAN13 ARHGAP25 EMP3 LBH IRAG2 CCDC88A CD84 LITAF PARP15 RPSA RPLP0 SEC61B RPS26 LGALS1 PSAP RIN3 ADGRE5 MACROD2 GRN VOPP1 FCRL2 CD69 FGD4 TP53INP1 TTN GNAS SYK THEMIS2 HCK LY6E IFT57 RPL8 JCHAIN PLAC8 MEF2A SEMA4B COTL1 MS4A7 MCL1 CLEC2D CD72 PDE4D PLEK TXNIP IFNLR1 LTB MAP3K8 C1orf162 CALHM6 TNFRSF1B TFEC SCIMP NFKBIA CD24 TSPAN3 WDFY4 CBLB SOX5 LRRK2 FCGR2C FCRL5 CCDC141 MARCKSL1 EEA1 SELL FCGR2B TFEB LILRB1 ITGB2 GRB2 PLPP5 HLA-DRB5 ITGAX APLP2 CDK14 TAGLN2 ADAM28 ITPR1 GSTP1 HVCN1 PCDH9 SYT1 PIKFYVE ARHGAP24 SAT1 SIGLEC6 TUBB6 COL19A1 CCR7 ITGB7 CD200 MS4A1 IRF1 CIB1 PPP1R14A HLA-DRB1 CNTNAP2 FCRLA QRSL1 IL10RA HSPB1 KLF3 BACE2 MTSS1 FCER2 CYTH4 NT5E TMEM123 FGR IL4R DAPP1 S100A11 CYRIA FLNA RGS2 SH3BGRL3 TENT5A TLN1 PCSK7 GPCPD1 VPREB3 ITSN2 FCRL3 RHOB EIF3E IQSEC1 CXCR4 POU2F2 GABARAPL2 SLC11A1 AKAP13 CD79A B4GALT1 ZEB2 CD19 PPP3CC LILRB2

Column: mmc9.xlsx-memory_B-gene
Genes (105): LGALS1 SARAF IL4R SKAP1 RHOH ZNF318 PLPP5 TSPO DBI PLEKHA2 MEF2C FCER2 STX7 ITGB1 TUBA1A SSPN MYADM FOXP1 PLP2 VIM SH3BP2 ADK FCRL3 TNFRSF13B CD27 DUSP6 YBX3 JUN MTSS1 SMARCB1 SSBP2 JCHAIN MAP3K8 RFTN1 CD69 GAPDH SESN1 CD19 HVCN1 AFF3 SLC38A1 GCNT1 COTL1 AIM2 PCDH9 DBNDD1 ITGB2 AHNAK ITPR1 APLP2 HLA-DMA BLOC1S2 CD82 CDCA7L CCDC50 IGLL5 FGR CEMIP2 CD24 TSPAN13 MARCKS CRIP1 BACH2 CAMK2D FCRL5 CD200 BTLA CLEC2B PHACTR1 BCL7A LBH KHDRBS2 S100A4 CXCR4 SELL NSD3 DAAM1 GPR183 TMEM123 COL19A1 LAPTM5 ZCCHC7 TMSB10 CHCHD10 MARCHF3 RPS14 CLEC2D FCRL1 CD22 C1orf162 HLA-DRB1 SNX29 MBNL1 CD72 MACROD2 S100A6 LAIR1 LTB NIBAN3 HSPA8 DGKD BTG1 FOS ACP5 EAF2

Column: mmc9.xlsx-naive_B-gene
Genes (189): ZBTB38 C1orf162 STX7 CNTNAP2 VPREB3 S100A4 NCF1 UBE2N TUBA1A CYB561A3 FCER2 HSPA8 PPP1R14A CAPG NSD3 CSGALNACT1 ANXA4 CLEC2D SATB1 TESC MYADM PKM TSPAN13 TTN SELL LGALS1 PLEKHA1 CCDC50 CPNE5 LTA4H CLIC1 ITGB1 ADGRE5 BTLA CD72 CD37 SUB1 TCTN1 CD82 RILPL2 SESN1 RP9 H2AC6 AGPAT5 CLMB ITPR1 NEK6 TMSB10 HLA-C CXCR4 AHNAK ITGB7 GPR183 NICOL1 S100A10 CD200 CD27 ZNF318 AFF3 SLC38A1 DBI VOPP1 NIBAN3 JUN BLK B2M BACH2 PLP2 CAPN2 DUSP1 S100A11 JPT1 CCR7 PLEK TXNIP NCOA7 TMEM123 CD69 TKT SCIMP MARCHF3 PCDH9 CHCHD10 SIGLEC6 UBE2J1 VIM ZFP36L1 ZCCHC7 LSP1 PDE4D CIB1 FOS IGLL5 RAB31 CLEC17A FOXP1 FCRL1 APLP2 SARAF COL19A1 GRN CFLAR YBX3 SP140L GCNT1 SNX29 MEF2C MBNL1 ANXA2 DBNDD1 NLRC5 ACP5 ARL4A SMARCB1 CD99 ZBTB16 RHOH TFEB COTL1 EZR ATP10D POLD4 CD86 ITM2B PIK3IP1 PLEKHA2 GRAMD1C COCH DUSP6 DYNLL1 S100A6 EMP3 TNFRSF13B STK17A SSBP2 SEC62 PTP4A2 KHDRBS2 CALM2 EAF2 CAMK2D PTGES3 STAP1 GAPDH CRIP1 ATF7IP KLF10 RNASE6 FLNA IL4R KLF6 MARCKS PAX5 CDCA7L PHACTR1 ZFAND6 IER2 HIPK2 EEIG1 HVCN1 SKAP1 PSMB9 CRIP2 JCHAIN CLEC2B TNFRSF1B SSPN LAIR1 TFEC BCL7A AIM2 CALHM6 BTG1 ACTG1 RAB30 BIRC3 KMO CD79B KLK1 DAAM1 BLOC1S2 GSTK1 ADK PLPP5 SH3BP2 TEX9 CDK14 HLA-A CORO1B
